Source: Rummagene, which extracts columns of genes from supplementary tables. Genes are given as human symbols even where the study used another organism, and not in the table's order.

Genes (5): ALPG ALPI ALPP GOT1 GOT1L1
Column: 40246_2024_Article_642.nxml-Table_4-Exposure

Paper: PMC11197171
